Paper: PMC8567133
Source: Rummagene, which extracts columns of genes from supplementary tables. Genes are given as human symbols even where the study used another organism, and not in the table's order.

Column: 13287_2021_2627_MOESM1_ESM.docx-0-Gene_ID
Caption: Table **1**  Additional file 1. "Supplementary Information" containing figures for the pre-freeze postfreeze analysis (Figure S1), gene expression figures and table for key markers from BM-MSC and UCT-MSC scRNA data analysis (Figure S3-S8, Table S1) along with information for the statistics for the functional data (Table S2)
Genes (8): APCDD1, COL1A2, CXCL12, IGFBP7, MMP1, PXDN, TAGLN, VEGFA
